Gene lists read by software from the paper's tables and supplementary files (Rummagene). Names were converted to human gene symbols, whatever the organism studied; row order is not kept.

Genes (23): ACHE BDNF CEP19 ENTPD6 GIPR HIP1R KSR2 LEP LEPR MC4R NTRK2 PCSK1 POMC PRKAG1 RAB21 RAPGEF3 SH2B1 SIM1 WNT10B ZBTB7B ZFHX3 ZFR2 ZNF169
Column: elife-55851-fig5-data5.xlsx-Sheet_1-Ensemble_gene_ID; elife-55851-fig5-data9.xlsx-Sheet_1-Ensemble_gene_ID
Caption: specifically expressed in at least one neuronal Arc-ME cell population (Figure 5—figure supplement 1; **Figure 5—source data 5**)  High-confidence obesity genes expression specificities

Genes (33): AMN ARPP21 B3GLCT BCL11A FDPS FOXP2 GSG1L GTF2F1 HLF HTR1A ID2 LEF1 NDNF NECTIN3 NOS1AP NPAS1 NPAS3 NTNG1 NXPH1 PDE1C PLCB4 PLCH1 RABEP1 RGS4 RGS7BP RIMS4 RMND5A SOX21 TFAP2B TIGD2 TRPC3 ZFPM2 ZNF598
Column: elife-55851-fig5-data4.xlsx-9_-_Module_M1-Ensembl_Gene_ID; elife-55851-fig3-data6.xlsx-9_-_Module_M1-Ensembl_Gene_ID
Caption: types. The high-confidence obesity genes and mouse nervous system enrichment results are available in **Figure 5—source datas 4**  High-confidence obesity genes

Genes (50): ACHE ALMS1 ARL6 BBS1 BBS10 BBS12 BBS2 BBS4 BBS5 BBS7 BBS9 BDNF CEP19 CEP290 ENTPD6 GIPR GNAS GPC3 HIP1R KSR2 LEP LEPR LZTFL1 MC4R MKKS MKS1 NTRK2 OFD1 PCSK1 PHF6 POMC PRKAG1 PRKAR1A RAB21 RAB23 RAI1 RAPGEF3 SDCCAG8 SH2B1 SIM1 TBX3 TRIM32 TTC8 VPS13B WDPCP WNT10B ZBTB7B ZFHX3 ZFR2 ZNF169
Column: elife-55851-fig5-data4.xlsx-15_-_Rare_var_obesity_geneset-Ensembl_gene_ID
Caption: types. The high-confidence obesity genes and mouse nervous system enrichment results are available in **Figure 5—source datas 4**  High-confidence obesity genes

Genes (18): ACHE BDNF CEP19 ENTPD6 GIPR HIP1R KSR2 LEPR MC4R NTRK2 PCSK1 POMC PRKAG1 RAB21 SH2B1 SIM1 ZFHX3 ZFR2
Column: elife-55851-fig5-data8.xlsx-Sheet_1-gene
Caption: increased expression specificity when running CELLEX on all Arc-ME cells compared to ARCME neurons-only (**Figure 5—source data 8**)  Expression specificity and cell type heterogeneity

Paper: PMC7505664
